Paper: PMC8425308
Source: Rummagene, which extracts columns of genes from supplementary tables. Genes are given as human symbols even where the study used another organism, and not in the table's order.

Column: bbab006.nxml--Unnamed_0
Caption: of 1356.5 in seed nodes, followed by N2V with a median rank of 2165 (**Table 4**)  Performance of algorithms in LOOCVTREX1COL4A1COL4A2PITX2FOXC1NOTCH3HTRA1ADA2CTSACOLGALT1MedianMean
Genes (10): ADA2 COL4A1 COL4A2 COLGALT1 CTSA FOXC1 HTRA1 NOTCH3 PITX2 TREX1

Column: supplementary_tables_bib-20-0744_bbab006.xlsx-S2_GWAS_validation_gene_level-gene_id
Caption: different mechanisms were selected for benchmarking. Details of algorithm selection process are given in **Supplementary Table S1**  Click here for additional data file
Genes (980): ABAT ABCG1 ABCG4 ABCG5 ABCG8 ABI2 ABL1 ACAN ACHE ACKR1 ACKR4 ACO2 ACTB ACTR1A ACVR1 ACY1 ADA ADAM10 ADAMTS10 ADAMTS5 ADCY3 ADIPOQ AGT AHCY AHCYL1 AKR1A1 AKT1 AKT3 ALDH16A1 ALDH18A1 ALDH1B1 ALDH2 ALDH4A1 ALDH5A1 ALDH6A1 ALG14 ALOX5AP ALX1 AMFR ANKRD13C ANO10 ANO5 ANXA2 ANXA3 APAF1 APC APCS APLP2 APOL1 APP APRT AQP2 AQP6 AR ARHGAP44 ARL13B ARMC9 ARPC1A ARPC4-TTLL3 ARPC5 ARV1 ARX ASPH ATM ATN1 ATP13A2 ATP1A1 ATP8B3 ATR ATRX B2M B4GAT1 B9D1 BANP BGN BKGD BLTP1 BMP2 BMP3 BMP4 BMP5 BMP6 BMP8B BMPER BMPR1A BMPR1B BMPR2 BMS1 BPNT1 BRCA1 BRCA2 BRD2 BRD3 BRD4 BSND BYSL C11orf24 C17orf114 C1QBP C1QTNF9 C1QTNF9B C1R C4BPA CA10 CACNA1A CACNA1D CALM1 CAMK2G CANX CAPG CASP3 CASP9 CASR CATSPERQ CBL CBLIF CC2D2A CCDC110 CCDC88C CCDC92B CCL13 CCL24 CCL3 CCL4 CCL5 CCL8 CCN4 CCND2 CCNE1 CCR2 CCR3 CCS CD276 CD302 CD53 CD7 CD70 CD79A CD81 CDC37 CDC42 CDC5L CDC73 CDH23 CDK1 CDK9 CDS2 CEP104 CEP120 CEP70 CERS4 CES1 CES3 CFAP206 CFAP418 CHAC2 CHCHD2 CHID1 CHORDC1 CHRDL1 CHRM3 CHRNE CHST14 CIAO1 CIAO2B CIC CILK1 CITED2 CLCNKB CLDN1 CLDN22 CLDND2 CLEC18A CLIC1 CNDP1 CNN2 COCH COL10A1 COL12A1 COL16A1 COL17A1 COL2A1 COL4A3 COL4A5 COL4A6 COL6A1 COL8A2 COL9A3 COLEC12 COLGALT2 COLQ COMMD10 COMMD5 COMMD7 COQ9 CPLX4 CRB1 CRB2 CRB3 CREB1 CREB3L1 CREBBP CRH CRIPTO CRP CRPPA CRYBB2 CRYBG2 CRYZ CSF3 CSNK2A1 CSPG5 CSPP1 CST2 CST9L CTCF CTLA4 CTNNB1 CTSD CWF19L1 CXCL11 CXCL5 CXCR5 CYB561 CYB561D2 CYP11B2 CYP19A1 CYP24A1 CYP26A1 CYSRT1 DAB1 DACT2 DAZAP2 DBNDD1 DCPH1 DDAH2 DDIAS DDIT4L DEFB115 DEFB127 DEFB128 DEFB132 DENND5A DHCR24 DHRS11 DIPK1B DLGAP5 DLL1 DLL4 DNAJB11 DNAJB7 DNAJB8 DNASE1L3 DNMT1 DOK7 DOLK DPM2 DPM3 DPYD DR1 DRD2 DTD1 DVL3 DYNC1I1 DYNLT1 E2F1 EBF1 EBF4 EBP EBPL ECEL1 ECH1 ECHS1 ECI1 EEF1A1 EFNA4-EFNA3 EGF EGFR EGR2 EHD1 EHD4 EHHADH EHMT1 EIF2A ELF3 ELOVL4 EML1 EMX2 ENG ENKD1 ENO1 ENOPH1 EOGT EP300 EPO EPOR ERBB2 ERBB3 ERC1 ERG ERGIC3 ERMP1 ERP44 ESR1 ETFB ETFDH EZH2 FAHD1 FAM163B FAM174A FAM209A FAM20C FAM90A1 FARSA FAXC FAXDC2 FBXL5 FCER2 FCGR2A FFAR3 FGF1 FGFR1 FGFR3 FIS1 FKBP14 FKBP1B FKBP7 FKRP FLI1 FLNA FMO1 FNDC9 FNTA FOS FOXA1 FOXA2 FOXC2 FOXE3 FREM1 FYN FZD10 GAA GALE GALNT1 GALNT12 GALNT15 GALNT2 GALNT5 GATA3 GCHFR GDF1 GDF11 GDF5 GDPGP1 GFAP GIP GJA5 GKN1 GKN2 GLB1 GLDN GLOD4 GMPPB GMPS GNAS GNPNAT1 GNRH1 GOLGA2 GOLGA6L9 GOLPH3 GORAB GOT2 GPR137B GPR152 GPR162 GPR37L1 GPR42 GPT2 GPX3 GPX4 GPX8 GRB2 GREM2 GRN GSK3B GSN GSTM1 GUCA2B GYG2 GYPB H3-4 H3C1 H3C10 H3C11 H3C12 H3C13 H3C14 H3C15 H3C4 H3C6 H3C7 H3C8 H4C1 H4C11 H4C12 H4C13 H4C14 H4C15 H4C16 H4C2 H4C3 H4C4 H4C5 H4C6 H4C8 H4C9 HAPLN1 HAVCR1 HDAC1 HDAC2 HERC5 HES1 HES5 HEY1 HEYL HGF HGS HIBADH HIBCH HIF1A HIVEP1 HMGB1 HOXA1 HOXC8 HPRT1 HRAS HSD17B13 HSD17B14 HSD3B2 HSF2BP HSP90AA1 HSPA8 HSPBP1 HSPD1 HYLS1 IARS2 IDH2 IDH3G IDS IFNA2 IFNGR2 IFT122 IGF1 IL17RB INCA1 IQANK1 IQCN IRF2BPL ITGB4 JAG1 JAG2 JAGN1 JAK2 JPH4 JUN JUNB KANK2 KAT5 KATNIP KCNMA1 KCNT2 KDM1A KDM6A KIAA0586 KIAA1614 KIFC3 KLHL22 KMT2A KMT2B KNG1 KRAS KRT31 KRT34 KRTAP1-1 KRTAP1-3 KRTAP10-7 KRTAP10-8 KRTAP15-1 KRTAP19-5 KRTAP19-7 KRTAP3-3 KRTAP5-9 KRTAP6-1 KRTAP6-2 KRTAP6-3 KRTAP7-1 KYAT1 KYAT3 LAMA1 LAMA3 LAMB1 LAMP2 LARGE1 LARP6 LCE3A LCK LCP1 LDHAL6B LEF1 LEMD3 LEPR LHB LHX3 LNX1 LPP LRP1 LRRN2 LTC4S LUM LY6D LYSMD4 MAGEA6 MAML1 MAML2 MAML3 MANEA MAPK1 MAPK14 MAPK3 MAPT MAT1A MAT2B MAX MBD4 MCAT MDC1 MDFI MDM2 MEOX2 MERTK METRNL MFAP2 MGP MGST3 MID2 MKS1 MMACHC MME MMP1 MMP12 MMP13 MMP14 MMP15 MMP19 MMP20 MMP3 MPL MROH8 MS4A14 MSH2 MSH6 MSR1 MSTN MSX2 MT3 MTAP MTHFR MTNR1A MTUS2 MUC1 MUSK MVP MYC MYCN MYG1 MYH6 MYH7 MYL11 MYOD1 NAGS NALCN NAV1 NAXE NBN NBPF19 NCK2 NCOA3 NCR3LG1 NDRG1 NDUFA11 NDUFAF3 NDUFAF4 NDUFB11 NDUFS6 NEB NEU1 NEU4 NFKBIA NGF NID1 NKX2-5 NKX2-6 NMRAL1 NNT NOG NOTCH1 NOTCH2 NOTCH2NLA NR3C1 NRAS NRG3 NTAQ1 NTRK2 NTS NUBPL NUDT17 NUDT9 NUP85 OIP5 OLFM4 OSM OTOR OXSR1 P4HB PAQR6 PARD6B PARP1 PBX1 PCDH18 PCDHA11 PCDHA12 PCDHA4 PCDHA7 PCNA PDGFA PDGFD PDIA2 PDXK PDYN PEX12 PFAS PFDN5 PFKL PGAM1 PGGHG PGLYRP3 PGM2 PGM5 PHKA2 PIBF1 PICK1 PIEZO2 PIK3CA PIK3R1 PIN1 PITPNB PITX3 PLA2G2A PLA2G4A PLAAT2 PLAU PLAUR PLBD2 PLCB1 PLCG1 PLOD1 PLOD2 PLOD3 PLS3 PLXND1 PMS2 POFUT1 POLR1C POLR2A POMGNT2 POMT1 POMT2 POP1 POU2AF1 PPA2 PPARD PPARG PPBP PPP1R3B PPP2CA PPP2R1A PPP2R2A PPP6R1 PPP6R2 PPP6R3 PRDM2 PRDX6 PRG4 PRIMA1 PRKAB2 PRKACA PRKAR1A PRKCA PRKCD PRL PRND PROCA1 PROM1 PROP1 PRPF31 PRPF40A PRPS2 PRR20A PRR20B PRR20C PRR20D PRR20E PRR30 PRRT2 PSCA PSEN1 PSEN2 PSMA1 PSMA4 PSMB1 PSMB4 PSMG1 PSPC1 PTCH1 PTCRA PTEN PTGS2 PTK2 PTPN11 PTPN6 PYGL QNG1 RAB23 RAB3IL1 RAB3IP RAC1 RACK1 RAD21 RAP1GAP RAPSN RARA RARG RASSF1 RB1 RBM12 RBPJ RBPMS REEP4 REL RELA RELL1 REM2 RET REXO2 RFT1 RHOA RNASE1 RNASEK RNF122 ROGDI ROR1 RPA1 RPS27A RTCB RTRAF RUNX1 RWDD2A RYR2 RYR3 S100A4 SACK1G SAMHD1 SAR1A SARS2 SCAMP4 SCD5 SCGB1A1 SCN8A SCNN1A SDC1 SDCBP SDK2 SEC11C SEC22A SEMA3E SEMA4A SEMA6C SERP1 SERPINC1 SET SF3A2 SGCA SGMS2 SGTA SH2D1A SH3PXD2A SHC1 SHH SIGLEC1 SIGLEC12 SIN3A SIX3 SLC10A6 SLC12A6 SLC13A2 SLC13A4 SLC13A5 SLC16A2 SLC18A1 SLC22A6 SLC25A26 SLC2A2 SLC30A2 SLC34A1 SLC35G1 SLC35G2 SLC5A5 SLC68A1 SLC6A3 SLC71A2 SLC7A14 SLC7A8 SLC9D1 SMAD1 SMAD3 SMAD4 SMAD9 SMAP2 SMARCA4 SMARCC1 SMARCD1 SNORC SNX10 SNX12 SNX14 SORL1 SOS1 SOSTDC1 SP1 SP110 SPG21 SPMIP9 SPOCK3 SPON1 SPPL2C SPR SPTAN1 SRC SRM SRPK2 SSH3 SSMEM1 SSNA1 STAT1 STAT3 STK39 STON2 STRADA STRIP1 STX1A STX2 STXBP2 SUCLG1 SUFU SUMF1 SUMF2 SUMO1 SUMO2 SUN1 SUPT5H SUZ12 SVIL SYT14 TACC3 TANGO2 TBX1 TCF4 TCF7L1 TCN2 TFAP2A TFAP2C TFIP11 TGFB1 TGIF1 TGM6 THAP4 THOP1 TINAGL1 TLE5 TM4SF18 TMEM102 TMEM119 TMEM139 TMEM144 TMEM14B TMEM154 TMEM205 TMEM207 TMEM222 TMEM229B TMEM234 TMEM237 TMEM252 TMEM31 TMEM35A TMEM44 TMEM45B TMEM67 TMEM86B TMX2 TNC TNFAIP6 TNFRSF11B TNMD TNNI2 TNNT3 TNPO3 TP53 TP53BP1 TPM2 TPM4 TPP1 TRAF1 TRAF2 TRAF6 TREM2 TRIB3 TRIM25 TRIM27 TRIM44 TRMT10C TRNT1 TRPS1 TSHR TSPAN14 TSPAN33 TSPO2 TTBK2 TTPA TUBB2B TUBGCP5 TWSG1 UBA52 UBB UBC UBE2I UBE2N UBQLN1 UBQLN2 UCHL3 UFSP1 UROD VCP VGLL3 VKORC1 VWA3B WDFY1 WDR4 WDR81 WFIKKN1 WFIKKN2 WFS1 WT1 WWC1 WWOX WWP2 XCL1 XIAP YBX1 YWHAZ YY1 ZCCHC24 ZDHHC13 ZFP36 ZFYVE16 ZNF268 ZNF34 ZNF683 ZNF75D ZRANB1

Column: supplementary_tables_bib-20-0744_bbab006.xlsx-S2_GWAS_validation_gene_level-SYMBOL
Caption: different mechanisms were selected for benchmarking. Details of algorithm selection process are given in **Supplementary Table S1**  Click here for additional data file
Genes (956): ABAT ABCG1 ABCG4 ABCG5 ABCG8 ABI2 ABL1 ACAN ACHE ACKR1 ACKR4 ACO2 ACTB ACTR1A ACVR1 ACY1 ADA ADAM10 ADAMTS10 ADAMTS5 ADCY3 ADIPOQ AGT AHCY AHCYL1 AKR1A1 AKT1 AKT3 ALDH16A1 ALDH18A1 ALDH1B1 ALDH2 ALDH4A1 ALDH5A1 ALDH6A1 ALG14 ALOX5AP ALX1 AMFR ANKRD13C ANO10 ANO5 ANXA2 ANXA3 APAF1 APC APCS APLP2 APOL1 APP APRT AQP2 AQP6 AR ARHGAP44 ARL13B ARMC9 ARPC1A ARPC4-TTLL3 ARPC5 ARV1 ARX ASPH ATM ATN1 ATP13A2 ATP1A1 ATP8B3 ATR ATRX B2M B9D1 BANP BGN BKGD BLTP1 BMP2 BMP3 BMP4 BMP5 BMP6 BMP8B BMPER BMPR1A BMPR1B BMPR2 BMS1 BPNT1 BRCA1 BRCA2 BRD2 BRD3 BRD4 BSND BYSL C11orf24 C1QBP C1QTNF9 C1QTNF9B C1R C4BPA CA10 CACNA1A CACNA1D CALM1 CAMK2G CANX CAPG CASP3 CASP9 CASR CATSPERQ CBL CC2D2A CCDC110 CCDC88C CCL13 CCL24 CCL5 CCL8 CCN4 CCND2 CCNE1 CCR2 CCR3 CCS CD276 CD302 CD53 CD7 CD70 CD79A CD81 CDC37 CDC42 CDC5L CDC73 CDH23 CDK1 CDK9 CDS2 CEP104 CEP120 CEP70 CERS4 CES1 CES3 CFAP418 CHAC2 CHCHD2 CHID1 CHORDC1 CHRDL1 CHRM3 CHRNE CHST14 CIAO1 CIAO2B CIC CILK1 CITED2 CLCNKB CLDN1 CLDN22 CLDND2 CLEC18A CLIC1 CNDP1 CNN2 COCH COL10A1 COL12A1 COL16A1 COL17A1 COL2A1 COL4A3 COL4A5 COL4A6 COL6A1 COL8A2 COL9A3 COLEC12 COLGALT2 COLQ COMMD10 COMMD5 COMMD7 COQ9 CPLX4 CRB1 CRB2 CRB3 CREB1 CREB3L1 CREBBP CRH CRIP1 CRIPTO CRP CRPPA CRYBB2 CRYBG2 CRYZ CSF3 CSNK2A1 CSPG5 CSPP1 CST2 CST9L CTCF CTLA4 CTNNB1 CTSD CWF19L1 CXCL11 CXCL5 CXCR5 CYB561 CYB561D2 CYP11B2 CYP19A1 CYP24A1 CYP26A1 CYSRT1 DAB1 DACT2 DAZAP2 DBNDD1 DCPH1 DDAH2 DDIAS DDIT4L DEFB115 DEFB127 DEFB128 DEFB132 DENND5A DHCR24 DIPK1B DLGAP5 DLL1 DLL4 DNAJB11 DNAJB7 DNAJB8 DNASE1L3 DNMT1 DOK7 DOLK DPM2 DPM3 DPYD DR1 DRD2 DTD1 DVL3 DYNC1I1 DYNLT1 E2F1 EBF1 EBF4 EBP EBPL ECEL1 ECH1 ECHS1 ECI1 EEF1A1 EFNA3 EGF EGFR EGR2 EHD1 EHD4 EHHADH EHMT1 EIF2A ELF3 ELOVL4 EML1 EMX2 ENG ENKD1 ENO1 ENOPH1 EOGT EP300 EPO EPOR ERBB2 ERBB3 ERC1 ERG ERGIC3 ERMP1 ERP44 ESR1 ETFB ETFDH EZH2 FAHD1 FAM163B FAM174A FAM209A FAM20C FAM90A1 FARSA FAXC FAXDC2 FBXL5 FCER2 FCGR2A FFAR3 FGF1 FGFR1 FGFR3 FIS1 FKBP14 FKBP1B FKBP7 FKRP FLI1 FLNA FMO1 FNDC9 FNTA FOS FOXA1 FOXA2 FOXC2 FOXE3 FREM1 FYN FZD10 GAA GALE GALNT1 GALNT12 GALNT15 GALNT2 GALNT5 GATA3 GCHFR GDF1 GDF11 GDF5 GDPGP1 GFAP GIP GJA5 GKN1 GKN2 GLB1 GLDN GLOD4 GMPPB GMPS GNAS GNPNAT1 GNRH1 GOLGA2 GOLGA6L9 GOLPH3 GORAB GOT2 GPR137B GPR152 GPR162 GPR37L1 GPR42 GPT2 GPX3 GPX4 GPX8 GRB2 GREM2 GRN GSK3B GSN GSTM1 GUCA2B GYG2 GYPB H3-4 H3C12 H3C13 H3C14 H3C15 H3C4 H4C1 H4C11 H4C16 H4C3 H4C8 HAPLN1 HAVCR1 HDAC1 HDAC2 HERC5 HES1 HES5 HEY1 HEYL HGF HGS HIBADH HIBCH HIF1A HIVEP1 HMGB1 HOXA1 HOXC8 HPRT1 HRAS HSD17B13 HSD17B14 HSD3B2 HSF2BP HSP90AA1 HSPA8 HSPBP1 HSPD1 HYLS1 IARS2 IDH2 IDH3G IDS IFNA2 IFNGR2 IFT122 IGF1 IL17RB INCA1 IQANK1 IQCN IRF2BPL ITGB4 JAG1 JAG2 JAGN1 JAK2 JPH4 JUN JUNB KANK2 KAT5 KATNIP KCNMA1 KCNT2 KDM1A KDM6A KIAA0586 KIAA1614 KIFC3 KLHL22 KMT2A KMT2B KNG1 KRAS KRT31 KRT34 KRTAP1-1 KRTAP1-3 KRTAP10-8 KRTAP15-1 KRTAP19-5 KRTAP19-7 KRTAP3-3 KRTAP5-9 KRTAP6-1 KRTAP6-2 KRTAP6-3 KYAT1 KYAT3 LAMA1 LAMA3 LAMB1 LAMP2 LARGE1 LARP6 LCE3A LCK LCP1 LDHAL6B LEF1 LEMD3 LEPR LHB LHX3 LNX1 LPP LRP1 LRRN2 LTC4S LUM LY6D LYSMD4 MAGEA6 MAML1 MAML2 MAML3 MANEA MAPK1 MAPK14 MAPK3 MAPT MAT1A MAT2B MAX MBD4 MCAT MDC1 MDFI MDM2 MEOX2 MERTK METRNL MFAP2 MGP MGST3 MID2 MKS1 MMACHC MME MMP1 MMP12 MMP13 MMP14 MMP15 MMP19 MMP20 MMP3 MPL MROH8 MS4A14 MSH2 MSH6 MSR1 MSTN MSX2 MT3 MTAP MTHFR MTNR1A MTUS2 MUC1 MUSK MVP MYC MYCN MYG1 MYH6 MYH7 MYL11 MYOD1 NAGS NALCN NAV1 NAXE NBN NCK2 NCOA3 NCR3LG1 NDRG1 NDUFA11 NDUFAF3 NDUFAF4 NDUFB11 NDUFS6 NEB NEU1 NEU4 NFKBIA NGF NID1 NKX2-5 NKX2-6 NMRAL1 NNT NOG NOTCH1 NOTCH2 NOTCH4 NR3C1 NRAS NRG3 NTAQ1 NTRK2 NTS NUBPL NUDT17 NUDT9 NUP85 OIP5 OLFM4 OSM OTOR OXSR1 P4HB PAQR6 PARD6B PARP1 PBX1 PCDH18 PCDHA11 PCDHA12 PCDHA4 PCDHA7 PCNA PDGFA PDGFD PDIA2 PDXK PDYN PEX12 PFAS PFDN5 PFKL PGAM1 PGGHG PGLYRP3 PGM2 PGM5 PHKA2 PIBF1 PICK1 PIEZO2 PIK3CA PIK3R1 PIN1 PITPNB PITX3 PLA2G2A PLA2G4A PLAAT2 PLAU PLAUR PLBD2 PLCB1 PLCG1 PLOD1 PLOD2 PLOD3 PLS3 PLXND1 PMS2 POFUT1 POLR1C POLR2A POMGNT2 POMT1 POMT2 POP1 POU2AF1 PPA2 PPARD PPARG PPBP PPP1R3B PPP2CA PPP2R1A PPP2R2A PPP6R1 PPP6R2 PPP6R3 PRDM2 PRDX6 PRG4 PRIMA1 PRKAB2 PRKACA PRKAR1A PRKCA PRKCD PRL PRND PROCA1 PROM1 PROP1 PRPF31 PRPF40A PRPS2 PRR20A PRR20B PRR20C PRR20D PRR20E PRR30 PRRT2 PSCA PSEN1 PSEN2 PSMA1 PSMA4 PSMB1 PSMB4 PSMG1 PSPC1 PTCH1 PTCRA PTEN PTGS2 PTK2 PTPN11 PTPN6 PYGL QNG1 RAB23 RAB3IL1 RAB3IP RAC1 RACK1 RAD21 RAP1GAP RAPSN RARA RARG RASSF1 RB1 RBM12 RBPJ RBPMS REEP4 REL RELA RELL1 REM2 RET REXO2 RFT1 RHOA RNASE1 RNASEK RNF122 ROGDI ROR1 RPA1 RPS27A RTCB RTRAF RUNX1 RWDD2A RYR2 RYR3 S100A4 SACK1G SAMHD1 SAR1A SARS2 SCAMP4 SCD5 SCGB1A1 SCN8A SCNM1 SCNN1A SDC1 SDCBP SDK2 SEC11C SEC22A SEMA3E SEMA4A SEMA6C SERP1 SERPINC1 SET SF3A2 SGCA SGMS2 SGTA SH2D1A SH3PXD2A SHC1 SHH SIGLEC1 SIGLEC12 SIN3A SIX3 SLC10A6 SLC12A6 SLC13A2 SLC13A4 SLC13A5 SLC16A2 SLC18A1 SLC22A6 SLC25A26 SLC2A2 SLC30A2 SLC34A1 SLC35G1 SLC35G2 SLC5A5 SLC68A1 SLC6A3 SLC71A2 SLC7A14 SLC7A8 SLC9D1 SMAD1 SMAD3 SMAD4 SMAD9 SMAP2 SMARCA4 SMARCC1 SMARCD1 SNORC SNX10 SNX12 SNX14 SOD2 SORL1 SOS1 SOSTDC1 SP1 SP110 SPG21 SPMIP9 SPOCK3 SPON1 SPPL2C SPR SPTAN1 SRC SRM SRPK2 SSH3 SSMEM1 SSNA1 STAT1 STAT3 STK39 STON2 STRADA STRIP1 STX1A STX2 STXBP2 SUCLG1 SUFU SUMF1 SUMF2 SUMO1 SUMO2 SUN1 SUPT5H SUZ12 SVIL SYT14 TACC3 TANGO2 TBX1 TCF4 TCF7L1 TCN2 TFAP2A TFAP2C TFIP11 TGFB1 TGIF1 TGM6 THAP4 THOP1 TINAGL1 TLE5 TM4SF18 TMEM102 TMEM119 TMEM139 TMEM144 TMEM14B TMEM154 TMEM205 TMEM207 TMEM222 TMEM229B TMEM234 TMEM237 TMEM252 TMEM31 TMEM35A TMEM44 TMEM45B TMEM67 TMEM86B TMX2 TNC TNFAIP6 TNFRSF11B TNMD TNNI2 TNNT3 TNPO3 TP53 TP53BP1 TPM2 TPM4 TPP1 TRAF1 TRAF2 TRAF6 TREM2 TRIB3 TRIM25 TRIM27 TRIM44 TRMT10C TRNT1 TRPS1 TSHR TSPAN14 TSPAN33 TSPO2 TTBK2 TTPA TUBB2B TWSG1 UBA52 UBB UBC UBE2I UBE2N UBQLN1 UBQLN2 UCHL3 UFSP1 UROD VCP VGLL3 VKORC1 VWA3B WDFY1 WDR4 WDR81 WFIKKN1 WFIKKN2 WFS1 WT1 WWC1 WWOX WWP2 XCL1 XIAP YBX1 YWHAZ YY1 ZCCHC24 ZDHHC13 ZFP36 ZFYVE16 ZNF268 ZNF34 ZNF683 ZNF75D ZRANB1

Column: supplementary_tables_bib-20-0744_bbab006.xlsx-S3_GWAS_validation_snp_level-ensembl_gene_stable_id
Caption: different mechanisms were selected for benchmarking. Details of algorithm selection process are given in **Supplementary Table S1**  Click here for additional data file
Genes (683): ABAT ABCG1 ABCG5 ABCG8 ABI2 ABL1 ACAN ACKR4 ACO2 ACTB ACVR1 ACY1 ADA ADAM10 ADAMTS10 ADAMTS5 ADCY3 ADIPOQ AGT AHCYL1 AKR1A1 AKT1 AKT3 ALDH16A1 ALDH18A1 ALDH1B1 ALDH2 ALDH4A1 ALDH5A1 ALG14 ALX1 AMFR ANKRD13C ANO10 ANO5 ANXA2 ANXA3 APAF1 APC APLP2 APP APRT AQP6 ARHGAP44 ARL13B ARMC9 ARPC1A ARPC4-TTLL3 ARV1 ASPH ATM ATN1 ATP13A2 ATP1A1 ATP8B3 ATR BANP BKGD BLTP1 BMP2 BMP5 BMP6 BMP8B BMPER BMPR1A BMPR1B BMPR2 BMS1 BPNT1 BRCA1 BRCA2 BRD2 BRD4 BSND C1QBP C1QTNF9 C1QTNF9B C1R C4BPA CA10 CACNA1A CACNA1D CALM1 CANX CAPG CASP3 CASP9 CASR CBL CBLIF CC2D2A CCDC110 CCDC88C CCL24 CCL5 CCN4 CCND2 CCNE1 CCR2 CCR3 CCS CD276 CD302 CD53 CD70 CD81 CDC37 CDC42 CDC5L CDC73 CDH23 CDK1 CEP104 CEP120 CEP70 CERS4 CES3 CFAP206 CHAC2 CHCHD2 CHORDC1 CHRM3 CIAO1 CILK1 CLCNKB CLDN1 CLIC1 CNDP1 CNN2 COCH COL10A1 COL12A1 COL16A1 COL17A1 COL2A1 COL4A3 COL6A1 COL8A2 COL9A3 COLEC12 COLGALT2 COLQ COMMD10 COMMD5 COMMD7 COQ9 CPLX4 CRB1 CRB2 CREB1 CREB3L1 CREBBP CRIPTO CRPPA CRYBB2 CRYBG2 CRYZ CSNK2A1 CSPP1 CST2 CST9L CTCF CTNNB1 CTSD CWF19L1 CXCL11 CXCR5 CYB561 CYP19A1 DAB1 DACT2 DAZAP2 DBNDD1 DCPH1 DDIT4L DENND5A DHCR24 DIPK1B DLGAP5 DLL4 DNAJB11 DNAJB8 DNASE1L3 DNMT1 DOK7 DPYD DRD2 DTD1 DVL3 DYNC1I1 DYNLT1 E2F1 EBF1 EBF4 EBPL ECEL1 ECH1 EFNA4-EFNA3 EGF EGFR EHD4 EHHADH EHMT1 EIF2A ELF3 ELOVL4 EML1 ENG ENKD1 ENO1 EP300 ERBB2 ERC1 ERG ERGIC3 ERMP1 ERP44 ESR1 ETFB ETFDH EZH2 FAHD1 FAM174A FAM20C FARSA FAXC FBXL5 FCER2 FCGR2A FFAR3 FGF1 FGFR1 FGFR3 FIS1 FKBP14 FKBP7 FKRP FLI1 FMO1 FNDC9 FNTA FOS FOXA2 FREM1 FYN GAA GALNT1 GALNT12 GALNT15 GALNT2 GALNT5 GATA3 GDF1 GDF5 GJA5 GKN2 GLB1 GLDN GMPPB GMPS GNAS GNPNAT1 GOLPH3 GOT2 GPR137B GPR162 GPR37L1 GPT2 GPX3 GRB2 GREM2 GRN GSK3B GSN GSTM1 GYPB H4C16 H4C8 HAPLN1 HAVCR1 HDAC2 HERC5 HEY1 HEYL HGF HGS HIBADH HIBCH HIF1A HIVEP1 HMGB1 HOXA1 HRAS HSD17B14 HSD3B2 HSF2BP HSP90AA1 HSPA8 HSPBP1 HSPD1 IARS2 IDH2 IFNGR2 IFT122 IGF1 IL17RB ITGB4 JAG1 JAK2 JPH4 KANK2 KAT5 KATNIP KCNMA1 KCNT2 KDM1A KIAA0586 KIFC3 KLHL22 KMT2A KNG1 KYAT3 LAMA1 LAMA3 LAMB1 LARGE1 LARP6 LCK LCP1 LEF1 LEMD3 LEPR LHB LHX3 LNX1 LPP LRP1 LRRN2 LTC4S LYSMD4 MAML1 MAML2 MAML3 MANEA MAPK1 MAPK14 MAPT MAT1A MAX MBD4 MCAT MDFI MDM2 MEOX2 MERTK MFAP2 MGST3 MKS1 MMACHC MME MMP12 MMP14 MMP20 MMP3 MPL MROH8 MS4A14 MSH2 MSH6 MSR1 MSTN MSX2 MT3 MTAP MTHFR MTNR1A MTUS2 MUSK MYC MYG1 MYH6 MYH7 MYOD1 NALCN NAV1 NBN NCK2 NCOA3 NCR3LG1 NDRG1 NDUFA11 NDUFS6 NEB NEU1 NEU4 NFKBIA NGF NID1 NKX2-6 NMRAL1 NNT NOTCH1 NOTCH2 NR3C1 NRAS NRG3 NTAQ1 NTRK2 NTS NUBPL NUDT9 NUP85 OIP5 OLFM4 OSM OTOR OXSR1 PARD6B PARP1 PBX1 PCDH18 PCDHA11 PCDHA12 PCDHA4 PCDHA7 PDGFD PDIA2 PDXK PDYN PFAS PFDN5 PFKL PGM2 PGM5 PIBF1 PICK1 PIEZO2 PIK3CA PIK3R1 PIN1 PITPNB PLA2G4A PLAU PLAUR PLBD2 PLCB1 PLCG1 PLOD1 PLOD2 PLOD3 PLXND1 PMS2 POFUT1 POLR1C POLR2A POMGNT2 POMT1 POMT2 POP1 POU2AF1 PPA2 PPARD PPARG PPP1R3B PPP2CA PPP2R1A PPP2R2A PPP6R1 PPP6R2 PPP6R3 PRDM2 PRDX6 PRG4 PRIMA1 PRKAB2 PRKACA PRKAR1A PRKCA PRKCD PRL PRND PROCA1 PROM1 PRPF31 PRPF40A PSCA PSEN1 PSEN2 PSMA1 PSMA4 PSMB1 PSPC1 PTCH1 PTCRA PTEN PTK2 PTPN11 PYGL QNG1 RAB23 RAB3IP RAC1 RACK1 RAP1GAP RAPSN RARA RB1 RBM12 RBPJ RBPMS REL RELL1 REM2 RET REXO2 RHOA ROGDI ROR1 RPA1 RUNX1 RYR2 RYR3 S100A4 SACK1G SAMHD1 SAR1A SARS2 SCAMP4 SCD5 SCN8A SCNN1A SDC1 SDCBP SDK2 SEC22A SEMA3E SEMA4A SEMA6C SERP1 SERPINC1 SF3A2 SGMS2 SH3PXD2A SIGLEC12 SIN3A SLC12A6 SLC13A2 SLC13A4 SLC13A5 SLC18A1 SLC22A6 SLC25A26 SLC34A1 SLC35G1 SLC35G2 SLC5A5 SLC68A1 SLC6A3 SLC7A14 SLC7A8 SLC9D1 SMAD1 SMAD3 SMAD4 SMAD9 SMAP2 SMARCA4 SMARCC1 SMARCD1 SNORC SNX10 SNX14 SORL1 SOS1 SOSTDC1 SP1 SP110 SPG21 SPOCK3 SPON1 SPTAN1 SRC SRM SRPK2 SSH3 SSMEM1 STAT1 STAT3 STK39 STON2 STRADA STRIP1 STX1A STXBP2 SUCLG1 SUFU SUMF1 SUMF2 SUMO1 SUMO2 SUN1 SUPT5H SVIL SYT14 TACC3 TANGO2 TBX1 TCF4 TCF7L1 TCN2 TFAP2A TFIP11 TGFB1 TGIF1 TGM6 THAP4 THOP1 TLE5 TM4SF18 TMEM102 TMEM139 TMEM144 TMEM14B TMEM154 TMEM207 TMEM222 TMEM229B TMEM44 TMEM45B TMEM67 TMX2 TNC TNFRSF11B TNNT3 TNPO3 TP53 TP53BP1 TPM2 TPM4 TRAF1 TRAF2 TRAF6 TRIB3 TRIM44 TRPS1 TSHR TSPAN14 TSPAN33 TTBK2 TTPA TWSG1 UBA52 UBB UBE2I UBE2N UBQLN1 UCHL3 UROD VCP VGLL3 VKORC1 VWA3B WDFY1 WDR4 WDR81 WFIKKN1 WFIKKN2 WFS1 WT1 WWC1 WWOX WWP2 XCL1 YBX1 YWHAZ YY1 ZCCHC24 ZDHHC13 ZFYVE16 ZNF268 ZNF34 ZNF683 ZRANB1
